Source: Rummagene, which extracts columns of genes from supplementary tables. Genes are given as human symbols even where the study used another organism, and not in the table's order.

Genes (6): RPS15, RPS16, RPS17, RPS18, RPS19, RPS20
Column: 41467_2025_67335_MOESM1_ESM.pdf-4-Unnamed_1

Genes (5): RPS21, RPS23, RPS24, RPS25, RPS26
Column: 41467_2025_67335_MOESM1_ESM.pdf-5-Unnamed_1

Genes (5): FAU, HTR1E, RPS27, RPS28, RPS29
Column: 41467_2025_67335_MOESM1_ESM.pdf-6-Unnamed_1

Genes (9): RPS18, RPS19, RPS20, RPS21, RPS23, RPS24, RPS25, RPS26, RPS27
Column: 41467_2025_67335_MOESM1_ESM.pdf-17-Unnamed_4

Genes (11): RPS13, RPS15, RPS16, RPS17, RPS18, RPS19, RPS20, RPS21, RPS23, RPS24, RPS25
Column: 41467_2025_67335_MOESM3_ESM.pdf-11-S12

Genes (12): FAU, RPS18, RPS19, RPS20, RPS21, RPS23, RPS24, RPS25, RPS26, RPS27, RPS28, RPS29
Column: 41467_2025_67335_MOESM3_ESM.pdf-25-S17

Genes (7): RPS13, RPS15, RPS16, RPS17, RPS18, RPS19, RPS20
Column: 41467_2025_67335_MOESM3_ESM.pdf-38-Unnamed_1

Genes (10): FAU, HTR1E, RPS21, RPS23, RPS24, RPS25, RPS26, RPS27, RPS28, RPS29
Column: 41467_2025_67335_MOESM3_ESM.pdf-39-Unnamed_1

Paper: PMC12820276
